Source: Rummagene, which extracts columns of genes from supplementary tables. Genes are given as human symbols even where the study used another organism, and not in the table's order.

Genes (30): MAP2K4, BRCA1, FBXW7, STAB2, RB1, LAMA2, BAP1, NOTCH1, MAP3K1, DNAH11, ALK, FANCA, DNAH2, TP53, USH2A, MYO3A, HERC2, GATA3, AKT1, CASP8, KDM3A, THADA, TAF1, CDH1, COL12A1, THSD7A, CBFB, PIK3CA, SYNE1, RASGEF1B
Column: mmc1.docx-10-Gene_name

Paper: PMC11462070
